Paper: PMC9902723
Source: Rummagene, which extracts columns of genes from supplementary tables. Genes are given as human symbols even where the study used another organism, and not in the table's order.

Column: DataSheet1.docx-4-Gene
Caption: Click here for additional data file
Genes (10): IGF1, IGF1R, AKT1, CDKN1A, IL6, CCND1, IKBKB, MAPK8, INS, EGFR

Column: DataSheet1.docx-4-Gene_1
Caption: Click here for additional data file
Genes (10): IL1B, TP53, MTOR, CASP8, TNF, VEGFA, CASP9, CREB1, MYC, BCL2L11
